Paper: PMC9704361
Source: Rummagene, which extracts columns of genes from supplementary tables. Genes are given as human symbols even where the study used another organism, and not in the table's order.

Column: fimmu-13-1054147.pdf-2-Unnamed_0
Genes (6): ADA2, GLYATL1, MCM10, FHOD3, PHACTR2, SUCLG2

Column: fimmu-13-1054147.pdf-3-Unnamed_0
Genes (8): LINGO2, APC2, NTRK2, NIBAN3, FAM89A, COL8A1, UTS2B, DYNLRB1

Column: fimmu-13-1054147.pdf-5-Gene; fimmu-13-1054147.nxml--Gene
Caption: ( Figure 2C ). The lead independent SNPs were listed in Tables 1 – **3**  Lead independent SNPs associated with NAbs levelRAXFHIT–GSG1LCOX6CEGFRFAM209BLINC02506C9orf72FUT8BAIAP2L1ASIC2LMTK2PTPRD
Genes (12): GSG1L, C9orf72, LMTK2, FUT8, RAX, PTPRD, EGFR, FAM209B, ASIC2, BAIAP2L1, COX6C, FHIT
